Paper: PMC8027728
Gene lists read by software from the paper's tables and supplementary files (Rummagene). Names were converted to human gene symbols, whatever the organism studied; row order is not kept.

Column: etm-21-06-10009.nxml--A_ARTDs
Caption: Certain ARTs modify proteins with chains of poly ADP-ribose or with mono ADP-ribose (mADPr) (**Table I**)  Enzymes of ADP-ribosylationEnzymesARTD1ARTD2ARTD3ARTD4ARTD5ARTD6ARTD7ARTD8ARTD9ARTD10ARTD11ARTD12ARTD13ARTD14ARTD15ARTD16ARTD17B, ARTCsARTC1-5C, special ARTsADPRT1aADPRT2D, SirtuinsSIRT1SIRT2SIRT3SIRT4SIRT5SIRT6SIRT7
Genes (24): PARP1 PARP10 PARP11 PARP12 PARP14 PARP15 PARP16 PARP2 PARP3 PARP4 PARP6 PARP8 PARP9 SIRT1 SIRT2 SIRT3 SIRT4 SIRT5 SIRT6 SIRT7 TIPARP TNKS TNKS2 ZC3HAV1
